Paper: PMC3733392
Gene lists read by software from the paper's tables and supplementary files (Rummagene). Names were converted to human gene symbols, whatever the organism studied; row order is not kept.

Column: v1.xml-Table_1-compound
Genes (8): C12orf57 C9 C5 C2 C6 C7 C4A C3
